Paper: PMC8889062
Gene lists read by software from the paper's tables and supplementary files (Rummagene). Names were converted to human gene symbols, whatever the organism studied; row order is not kept.

Column: 12668_2022_Article_964.nxml--Sample_control
Caption: Encapsulation efficiency (EE) of nanoemulsions is indicated in Table **4**  Drug entrapment efficiency of nano-emulsionsF1F2F3F4F5F6
Genes (5): ATP5PF, F2, F3, F5, PC
